Source: Rummagene, which extracts columns of genes from supplementary tables. Genes are given as human symbols even where the study used another organism, and not in the table's order.

Genes (12): MT-ATP6, MT-ATP8, MT-CO1, MT-CO2, MT-CO3, MT-ND1, MT-ND2, MT-ND3, MT-ND4, MT-ND4L, MT-ND5, MT-ND6
Column: EVA-10-784.nxml--Gene
Caption: 495 variable positions were identified across the mitochondrial genome alignment of 16,304 bp (Table **2**)  Distribution of variation across mitochondrial genes/regionstRNAs12S16SND1ND2COICOIIATP8ATP6COIIIND3ND4LND4ND5ND6CytBD‐LoopTotal (T)/Average (A)

Paper: PMC5680428
